Paper: PMC7988697
Source: Rummagene, which extracts columns of genes from supplementary tables. Genes are given as human symbols even where the study used another organism, and not in the table's order.

Column: ol-21-05-12660.nxml--Unnamed_0
Caption: and two upregulated genes were identified by intersecting the three datasets (Fig. 1B and **Table II**)  Detailed information of the 15 key differentially expressed genesGene symbolCYP39A1CYR61FOSFOXO1GADD45BID1IL1RAPMT1MPHLDA1RND3SDSSOCS2TATS100PSPINK1
Genes (15): CCN1, CYP39A1, FOS, FOXO1, GADD45B, ID1, IL1RAP, MT1M, PHLDA1, RND3, S100P, SDS, SOCS2, SPINK1, TAT
